Paper: PMC4501277
Source: Rummagene, which extracts columns of genes from supplementary tables. Genes are given as human symbols even where the study used another organism, and not in the table's order.

Column: 12918_2015_184_MOESM1_ESM.xlsx-Sheet1-Gene
Genes (2160): AADAT ABCA2 ABCB1 ABCB9 ABCC1 ABCC3 ABCC4 ABCD2 ABCD3 ABCG2 ACAA1 ACAA2 ACACB ACADL ACAT2 ACE2 ACHE ACIN1 ACLY ACO1 ACOT1 ACOT2 ACOT4 ACOT7 ACOT8 ACOX2 ACOX3 ACSBG1 ACSBG2 ACSL1 ACSL3 ACSL5 ACSS1 ACSS2 ACTN2 ACTN3 ACVR2A ACY3 ADCY1 ADCY2 ADCY3 ADCY4 ADCY6 ADCY7 ADCY8 ADCY9 ADCYAP1 ADCYAP1R1 ADH1A ADH1B ADH1C ADH4 ADH5 ADH6 ADH7 ADIPOR1 ADIPOR2 ADORA1 ADORA2A ADORA2B ADRA1A ADRA1B ADRA1D ADRB1 ADRB3 ADSS1 ADSS2 AFDN AFMID AGAP2 AGPAT1 AGPAT3 AGPAT4 AGRP AGTR2 AGXT2 AJUBA AK4 AK5 AK7 AKR1B1 AKR1B10 AKR1C3 AKR1C4 ALAS1 ALDH1B1 ALDH3A1 ALDH3B1 ALDH3B2 ALDH9A1 ALDOC ALG14 ALOX12 ALOX15 ALOX15B ALOX5 ALPG ALPI ALPP ALYREF AMY1A AMY1B AMY1C AMY2A AMY2B ANAPC1 ANAPC10 ANAPC11 ANAPC13 ANAPC2 ANAPC4 ANAPC5 ANAPC7 ANGPT1 ANGPT2 ANGPT4 ANK3 ANPEP AOC1 AOC2 AOC3 AOX1 AP2A1 AP2A2 AP2B1 AP2M1 APAF1 APC2 APH1A APH1B APOA4 APPL1 AQP1 ARAF ARAP1 ARAP2 ARAP3 ARF6 ARG2 ARHGAP35 ARHGAP5 ARHGEF1 ARNT2 ARPC1A ARPC1B ARPC2 ARPC3 ARPC4 ARPC5 ARPC5L ARRB1 ARRB2 ASAP1 ASAP2 ASAP3 ATF1 ATF2 ATF4 ATF6 ATF6B ATG12 ATP1A1 ATP1A4 ATP1B1 ATP1B2 ATP1B3 ATP1B4 ATP2A3 ATP2B1 ATP2B2 ATP2B3 ATP2B4 ATP4A ATP4B ATP5F1A ATP5F1B ATP5F1C ATP5F1D ATP5MC1 ATP5MC2 ATP5MC3 ATP5PB ATP5PD ATP5PF ATP5PO ATP6AP1 ATP6V0A1 ATP6V0B ATP6V0C ATP6V0D1 ATP6V0D2 ATP6V0E1 ATP6V0E2 ATP6V1A ATP6V1B2 ATP6V1C1 ATP6V1C2 ATP6V1D ATP6V1E1 ATP6V1E2 ATP6V1F ATP6V1G1 ATP6V1G2 ATP6V1G3 ATP6V1H AVPR1A AVPR1B AWAT2 B3GNT2 B4GALT2 B4GALT3 B4GALT4 BAD BAIAP2 BAK1 BBC3 BCAR1 BCAS2 BCAT1 BCAT2 BCL2A1 BCL2L1 BCL2L11 BDKRB1 BDKRB2 BHMT BID BIRC2 BIRC3 BIRC5 BIRC7 BMAL1 BMI1 BMP5 BMP6 BMP7 BMP8A BMP8B BRCA1 BST1 BTRC BUB3 BUD23 C3AR1 C5AR1 C8G C8orf44-SGK3 CA1 CA13 CA14 CA3 CA5A CA5B CA6 CA7 CA9 CACNA1B CACNA1E CACNA1G CACNA1H CACNA1I CACNA2D1 CACNA2D2 CACNA2D3 CACNB1 CACNB3 CACNG1 CACNG3 CACNG4 CACNG5 CACNG6 CACNG7 CACNG8 CAD CALCR CALCRL CALM2 CALM3 CALML3 CALML5 CALML6 CAMK2A CAMK2B CAMK2D CAMK2G CAMK4 CAMKK1 CAMKK2 CANX CAPN2 CARNS1 CARS1 CARS2 CASP1 CASP12 CASP3 CASP7 CASP9 CAV2 CBLB CBLC CBR1 CBR3 CCK CCKAR CCKBR CCL1 CCL11 CCL13 CCL14 CCL15 CCL16 CCL17 CCL18 CCL19 CCL2 CCL20 CCL21 CCL22 CCL23 CCL24 CCL25 CCL26 CCL27 CCL28 CCL3 CCL3L1 CCL3L3 CCL4 CCL4L1 CCL4L2 CCL5 CCL7 CCL8 CCNA1 CCNA2 CCNB1 CCNB2 CCNB3 CCND1 CCND2 CCND3 CCNE1 CCNE2 CCNG1 CCNG2 CCNH CCR1 CCR10 CCR2 CCR3 CCR4 CCR5 CCR6 CCR7 CCR8 CCR9 CD14 CD2 CD209 CD22 CD28 CD34 CD38 CD44 CD55 CD58 CD74 CD80 CD86 CD8B CD99 CDA CDC14A CDC14B CDC16 CDC20 CDC23 CDC25A CDC25B CDC25C CDC26 CDC27 CDC34 CDC42 CDC45 CDC5L CDC7 CDH2 CDH5 CDIPT CDK1 CDK2 CDK4 CDK5 CDK5R1 CDK6 CDK7 CDKN1A CDKN2B CDKN2C CDKN2D CDS1 CDS2 CEBPB CELA2A CELA2B CELA3A CELA3B CEPT1 CERS1 CERS2 CERS4 CERS5 CERS6 CFB CFL1 CFLAR CGA CHAD CHEK1 CHPT1 CHRM1 CHRM2 CHRM4 CHRM5 CHRNA3 CHRNA6 CHRNB4 CISH CKS1B CKS2 CLDN10 CLDN11 CLDN15 CLDN17 CLDN18 CLDN2 CLDN20 CLDN22 CLDN23 CLDN24 CLDN25 CLDN3 CLDN4 CLDN5 CLDN6 CLDN7 CLDN8 CLDN9 CLEC4M CLOCK CLTA CLTB CLTC CLTCL1 CNDP1 CNDP2 CNR1 CNTF CNTFR COL24A1 COL27A1 COL4A6 COL5A3 COL6A6 COLGALT1 COLGALT2 COMMD3-BMI1 COMT COP1 COX4I1 COX5A COX5B COX6A1 COX6A2 COX6B1 COX6B2 COX6C COX7A1 COX7A2 COX7A2L COX7B2 COX7C COX8A COX8C COXFA4 COXFA4L2 CPA1 CPA2 CPA3 CPB1 CPB2 CPT1B CPT1C CRB2 CREB3 CREB3L1 CREB3L2 CREB3L3 CREB3L4 CREB5 CRH CRHR1 CRK CRKL CRLF2 CRTC2 CS CSF1 CSF2 CSF3 CSH1 CSH2 CSNK1A1 CSNK1A1L CSNK1E CSNK2A1 CSNK2A2 CSNK2B CTBP1 CTBP2 CTF1 CTLA4 CTNNA1 CTNNA2 CTNND1 CTRL CTSB CTSG CTSL CTSS CTTN CUL2 CUL4A CWC15 CX3CL1 CX3CR1 CXCL1 CXCL10 CXCL11 CXCL12 CXCL13 CXCL14 CXCL16 CXCL2 CXCL3 CXCL5 CXCL6 CXCL9 CXCR1 CXCR2 CXCR3 CXCR5 CXCR6 CYFIP1 CYFIP2 CYP1A1 CYP1A2 CYP2A13 CYP2C18 CYP2D6 CYP2E1 CYP2J2 CYP2S1 CYP3A4 CYP3A5 CYP3A7 CYP4A11 CYP7A1 CYP8B1 CYSLTR1 CYSLTR2 DAD1 DAO DAPK1 DAPK2 DAPK3 DAXX DCK DCT DCTN2 DCTN4 DDB1 DDIT4 DDO DDX39B DDX3X DDX5 DEGS1 DEGS2 DERL1 DGAT1 DGAT2 DGKA DGKB DGKD DGKG DGKH DGKI DGKQ DGKZ DHDH DHFR2 DLG1 DLG4 DLST DNAJB1 DNAJC3 DNM1 DNM3 DNMT3A DOCK1 DOCK2 DOT1L DRD1 DRD3 DVL1 DVL2 DVL3 DYNC1I1 DYNC1I2 DYNC1LI1 DYNC1LI2 E2F1 E2F2 E2F3 ECHS1 ECI2 EDN1 EDN2 EDNRA EEA1 EFNA1 EFNA2 EFNA3 EFNA4 EFNA5 EGLN2 EGLN3 EGR3 EHHADH EIF2AK1 EIF2AK2 EIF2S1 EIF4B EIF4E EIF4E1B EIF4E2 EIF4EBP1 EIF4G2 EIF4G3 ELK1 ELK4 ELMO1 ELOB ELOC ELOVL2 ELOVL5 ELOVL6 EME1 ENO2 ENPP3 ENTPD3 ENTPD4 ENTPD5 ENTPD6 ENTPD8 EPO EPOR EPRS1 ERN1 ESAM ESD ESPL1 ESR2 ETS1 ETS2 ETV7 EZR F11R F2R F2RL3 FABP1 FABP2 FADS1 FADS2 FARP2 FARSA FARSB FASN FAU FBP2 FBXO2 FBXW11 FCAR FCER2 FCGR1A FCGR2A FCGR2B FCGR3A FCSK FGF1 FGF11 FGF12 FGF13 FGF18 FGF19 FGF2 FGF20 FGF21 FGF22 FGF4 FGF5 FGF6 FGF7 FGFR4 FGR FHIT FLT1 FLT3LG FMO1 FMO2 FMO4 FMO5 FOS FOSB FOSL1 FOXO3 FOXO4 FPGT FPR1 FPR2 FPR3 FRS2 FTH1 FTMT FUT4 FUT7 FUT8 FXR1 FXR2 FYN FZD1 FZD10 FZD2 FZD3 FZD5 FZD7 FZD8 FZD9 FZR1 G6PC2 GAB1 GAB2 GABBR1 GABBR2 GABRA1 GABRA2 GABRA3 GABRA4 GABRA5 GABRA6 GABRB1 GABRB2 GABRD GABRE GABRG1 GABRG3 GABRP GABRQ GABRR1 GABRR2 GABRR3 GAD2 GADD45A GADD45B GADD45G GALK2 GANAB GANC GAPDH GART GCG GDF7 GDF9 GFPT2 GFUS GH2 GIP GIT1 GK2 GLI1 GLP1R GLS GLS2 GLUD2 GMDS GNA12 GNA13 GNA14 GNA15 GNAI1 GNAT3 GNB1 GNB2 GNB3 GNB5 GNG10 GNG11 GNG12 GNG13 GNG2 GNG3 GNG4 GNG5 GNG7 GNG8 GNGT1 GNGT2 GNRH2 GOT2 GP5 GPAM GPAT2 GPAT4 GPT GPT2 GPX2 GPX3 GPX5 GPX6 GPX7 GPX8 GRB2 GRIA1 GRIA2 GRIA4 GRID2 GRIK1 GRIK3 GRIK4 GRIK5 GRIN2C GRIN2D GRIN3A GRIN3B GRK2 GRK3 GRK4 GRK5 GRK6 GRK7 GRM2 GRM3 GRM4 GRM5 GRM7 GRM8 GRPR GSK3A GSK3B GSTA1 GSTA2 GSTA3 GSTA4 GSTA5 GSTK1 GSTM1 GSTM2 GSTM3 GSTM4 GSTM5 GSTO1 GSTO2 GSTP1 GSTT1 GSTT2 GSTT2B GTF2B GTF2E1 GTF2E2 GTF2H1 GTF2H2 GTF2H2C GTF2H3 GTF2H4 GUCA1C GUCY1A1 GUCY1A2 GUCY1B1 GUCY2F GZMB H2AB1 H2AB2 H2AB3 H2AC1 H2AC11 H2AC12 H2AC13 H2AC14 H2AC15 H2AC16 H2AC17 H2AC18 H2AC19 H2AC20 H2AC21 H2AC25 H2AC4 H2AC6 H2AC7 H2AC8 H2AJ H2AX H2AZ1 H2AZ2 H2BC1 H2BC11 H2BC12 H2BC13 H2BC14 H2BC15 H2BC17 H2BC18 H2BC21 H2BC26 H2BC3 H2BC5 H2BC9 H2BW1 H2BW2 H3-3A H3-3B H3-4 H3-5 H3C1 H3C10 H3C11 H3C12 H3C13 H3C14 H3C15 H3C2 H3C3 H3C4 H3C6 H3C7 H3C8 H4C1 H4C11 H4C12 H4C13 H4C14 H4C15 H4C16 H4C2 H4C3 H4C4 H4C5 H4C6 H4C7 H4C8 H4C9 HACD1 HACD2 HAO1 HAO2 HBEGF HCK HCLS1 HDAC1 HDAC2 HDAC5 HEMK1 HGS HHEX HHIP HIF1A HK2 HK3 HKDC1 HLA-A HLA-B HLA-C HLA-DMA HLA-DMB HLA-DOA HLA-DOB HLA-DPA1 HLA-DPB1 HLA-DQA1 HLA-DQA2 HLA-DQB1 HLA-DRA HLA-DRB1 HLA-DRB3 HLA-DRB4 HLA-DRB5 HLA-E HLA-F HLA-G HMGCS1 HMOX2 HNRNPK HRH1 HRH2 HSD17B1 HSD17B12 HSD17B2 HSD17B6 HSD17B7 HSD3B1 HSP90AA1 HSP90AB1 HSP90B1 HSPA1A HSPA1B HSPA1L HSPA2 HSPA5 HSPA6 HSPA8 HSPA9 HSPB2 HTR1B HTR1D HTR1E HTR1F HTR2A HTR2B HTR2C HTR4 HTR5A HTR6 HTR7 HYAL2 HYAL3 HYAL4 IARS1 IARS2 IBSP ICAM1 ICOSLG ID1 ID2 IDH1 IDH3A IDH3G IFIH1 IFIT1 IFIT1B IFNA10 IFNA13 IFNA14 IFNA16 IFNA17 IFNA2 IFNA21 IFNA4 IFNA5 IFNA6 IFNA7 IFNA8 IFNAR1 IFNAR2 IFNB1 IFNE IFNG IFNGR2 IFNK IFNL1 IFNL2 IFNL3 IFNLR1 IFNW1 IGFBP3 IGSF5 IKBKE IL10 IL11 IL12A IL12RB1 IL12RB2 IL13 IL13RA1 IL15 IL15RA IL17A IL18 IL18R1 IL18RAP IL19 IL1A IL1B IL1R1 IL1R2 IL1RAP IL20 IL20RA IL20RB IL21 IL22 IL22RA1 IL22RA2 IL23A IL23R IL24 IL26 IL2RB IL3 IL33 IL3RA IL4 IL4I1 IL4R IL5 IL5RA IL6 IL6R IL6ST IL7 IL9 IL9R ILK IMPA1 IMPA2 IMPDH2 INHBA INHBB INHBC INHBE INPP1 INPP4A INPP4B INPP5A INPP5B INPP5D INPP5J INPP5K INSRR IPPK IQGAP1 IRAK1 IRAK2 IRAK3 IRF3 IRF7 IRF9 IRS1 IRS2 IRS4 ITGA1 ITGA10 ITGA11 ITGA2 ITGA4 ITGA5 ITGA8 ITGA9 ITGAL ITGAM ITGAV ITGB1 ITGB5 ITGB6 ITGB7 ITGB8 ITPA ITPK1 ITPKA ITPKB ITPKC ITPR2 ITPR3 JAG2 JAK1 JAM2 JMJD7-PLA2G4B JUN JUNB JUND KAT2A KAT2B KCNJ3 KCNJ6 KCNJ9 KCNMB1 KCNMB2 KCNMB3 KCNMB4 KCNN2 KCNN4 KCNU1 KLK3 KLRD1 KYAT1 KYAT3 LAMA1 LAMA5 LAMB4 LAMC1 LAMP1 LARS1 LAT LATS1 LATS2 LBP LCLAT1 LCP2 LDHAL6A LDHAL6B LDHC LGMN LIF LIMD1 LIMK1 LIMK2 LIPF LLGL1 LLGL2 LPAR1 LPAR2 LPAR3 LPAR4 LPAR5 LPCAT1 LPCAT2 LPCAT4 LPIN3 LRP6 LRRC4 LRRC4C LTA LTB LTB4R2 LTBR LY96 LYN M6PR MACROH2A1 MACROH2A2 MAD2L1 MAD2L2 MADCAM1 MAFA MAGI2 MAGOH MAGOHB MALT1 MAN1A1 MAN1A2 MAN1C1 MAN2A1 MAN2A2 MAOB MAP2K3 MAP2K4 MAP2K5 MAP2K6 MAP2K7 MAP3K11 MAP3K14 MAP3K2 MAP3K3 MAP3K4 MAP3K5 MAP3K7 MAPK1 MAPK10 MAPK11 MAPK12 MAPK13 MAPK14 MAPK3 MAPK7 MAPK8 MAPK9 MAPKAPK2 MARCKSL1 MAS1 MAT2A MAT2B MAVS MAX MBL2 MBOAT1 MBOAT2 MC1R MCAT MCL1 MCM2 MCM3 MCM5 MCM7 MDH1 MDH2 MDM2 MDM4 ME1 ME2 ME3 MECR METTL2B METTL6 MGAM MGAT1 MGAT4A MGAT4B MGAT4C MGAT5B MGST1 MGST2 MGST3 MIF MKNK1 MKNK2 MLST8 MMP3 MNAT1 MOB1A MOB1B MOGAT3 MOS MPST MPZL1 MRAS MRC1 MRC2 MRPL1 MRPL10 MRPL11 MRPL13 MRPL14 MRPL15 MRPL18 MRPL2 MRPL22 MRPL23 MRPL24 MRPL30 MRPS10 MRPS11 MRPS12 MRPS14 MRPS15 MRPS17 MRPS2 MRPS5 MRPS7 MRPS9 MSN MTNR1A MTNR1B MTOR MUS81 MX1 MYB MYH1 MYH10 MYH13 MYH15 MYH4 MYH7B MYL10 MYL11 MYL12A MYL12B MYL5 MYL7 MYL9 MYLK3 MYLK4 NARS1 NARS2 NAT1 NAT2 NCBP1 NCBP2 NCK1 NCK2 NCOR2 NDUFA13 NDUFA3 NDUFA5 NDUFA6 NDUFA7 NDUFA8 NDUFAB1 NDUFB1 NDUFB10 NDUFB11 NDUFB2 NDUFB4 NDUFB5 NDUFB6 NDUFB7 NDUFB8 NDUFB9 NDUFC1 NDUFC2 NDUFC2-KCTD14 NDUFS5 NDUFV3 NECTIN2 NEDD4 NEDD4L NEU2 NEU3 NEU4 NFATC1 NFATC2 NFATC3 NFATC4 NFKB1 NFKBIB NFKBIE NFYA NFYB NFYC NGFR NKX3-1 NLK NLRC4 NME1-NME2 NME2 NME3 NME4 NME5 NME6 NME7 NOD1 NOS1 NOS2 NOS3 NOTCH4 NOX1 NOX3 NPLOC4 NPR1 NPY NR1H3 NR4A1 NRP1 NSD2 NT5C NT5C1A NT5C1B NT5C1B-RDH14 NT5C3B NT5M NTF3 NTNG1 NTNG2 NTSR1 NUDT16 NUDT2 NXF1 NXF2 NXF2B NXF3 OAS1 OAS2 OAS3 OGDHL OLAH OPRM1 ORC2 ORC3 ORC5 OSM OXCT2 OXSM OXTR P2RX3 P2RX4 P2RX5 P2RX6 P2RX7 P2RY1 PAK1 PAK2 PAK4 PAK5 PAK6 PALS1 PANK1 PANK3 PANK4 PAPSS1 PARD3 PARD6A PARD6B PARD6G PARS2 PCK1 PCNA PDCD1 PDCD4 PDE10A PDE1A PDE1B PDE1C PDE2A PDE3A PDE3B PDE4A PDE4B PDE4C PDE7A PDE7B PDE8A PDGFA PDGFC PDGFD PDHA2 PDIA3 PDIA4 PDPK1 PECAM1 PECR PER1 PER3 PF4 PF4V1 PFKP PFN2 PFN3 PFN4 PGAM1 PGAM4 PGD PGF PGK2 PGLS PGM2 PGR PHKG1 PI4K2A PI4K2B PI4KA PI4KB PIAS1 PIAS2 PIAS3 PIAS4 PIK3AP1 PIK3C2A PIK3C2B PIK3C2G PIK3C3 PIK3CB PIK3CG PIK3R3 PIM1 PIP4K2A PIP4K2B PIP4K2C PIP5K1A PIP5K1B PIP5KL1 PIPOX PKM PKMYT1 PKN1 PKN2 PKN3 PLA2G10 PLA2G12A PLA2G12B PLA2G15 PLA2G1B PLA2G2A PLA2G2C PLA2G2D PLA2G2E PLA2G2F PLA2G3 PLA2G4B PLA2G4C PLA2G4D PLA2G4E PLA2G4F PLA2R1 PLAAT3 PLAUR PLB1 PLCB3 PLCD3 PLCD4 PLCG1 PLCZ1 PLD1 PLD2 PLD3 PLD4 PLK1 PLPP1 PLPP2 PLPP3 PLRG1 PMM1 PMVK PNLIPRP1 PNLIPRP2 POLA1 POLA2 POLB POLD2 POLD3 POLD4 POLE2 POLE3 POLE4 POLR1A POLR1B POLR1E POLR1F POLR1H POLR2A POLR2B POLR2C POLR2D POLR2E POLR2F POLR2G POLR2H POLR2I POLR2J POLR2J2 POLR2J3 POLR2K POLR2L POLR3C POLR3D POLR3E POLR3F POLR3G POLR3GL POLR3H POLR3K PPARA PPARD PPARGC1A PPAT PPBP PPIF PPP1CA PPP1CB PPP1CC PPP1R12A PPP1R12B PPP1R12C PPP1R1B PPP2CA PPP2CB PPP2R1A PPP2R2A PPP2R2C PPP2R2D PPP2R5A PPP2R5B PPP2R5C PPP2R5D PPP2R5E PPP3CA PPP3CB PPP3CC PPP3R1 PPP3R2 PPT2 PRIM1 PRIM2 PRKAA1 PRKAA2 PRKAB1 PRKAB2 PRKACA PRKACB PRKACG PRKAG1 PRKAG3 PRKAR1B PRKAR2A PRKAR2B PRKCB PRKCD PRKCE PRKCH PRKCI PRKCQ PRKCZ PRKDC PRKG2 PRKX PRL PRPF19 PRPS1L1 PRPS2 PRSS2 PRSS3 PSAPL1 PSMC1 PSTK PTAFR PTGER1 PTGER3 PTGFR PTGIR PTGS1 PTGS2 PTK2 PTK2B PTPN1 PTPN6 PTTG1 PTTG2 PXN PYCARD PYCR2 PYCR3 PYGB RAB11A RAB3A RAB5A RAB5B RAB5C RAB7B RAC1 RAC3 RAD1 RAD17 RALA RALB RALBP1 RALGDS RAN RANBP1 RAP1A RAP1B RAPGEF1 RAPGEF2 RAPGEF3 RAPGEF4 RAPGEF5 RARS1 RASA2 RASA3 RASGRF1 RASGRF2 RASGRP1 RASGRP2 RASGRP3 RASGRP4 RASSF5 RBL1 RBL2 RBPJL RBX1 RCHY1 REL RELA RELB RGN RHEB RHOA RHOG RIGI RILP RIPK1 RIPK2 ROCK1 ROCK2 RPA1 RPA2 RPA3 RPA4 RPE RPL10 RPL10L RPL13 RPL14 RPL15 RPL18 RPL19 RPL21 RPL24 RPL30 RPL31 RPL32 RPL34 RPL36A RPL36A-HNRNPH2 RPL36AL RPL37 RPL37A RPL39 RPL4 RPL41 RPL7A RPN1 RPN2 RPS17 RPS25 RPS27 RPS27A RPS27L RPS28 RPS3A RPS4X RPS4Y1 RPS6 RPS6KA1 RPS6KA2 RPS6KA4 RPS6KA5 RPS6KA6 RPS6KB1 RPS6KB2 RPS8 RPTOR RRAS RRM1 RRM2 RSL24D1 RUNX1T1 RXRA RXRB RXRG RYR3 SAR1A SAV1 SCARB1 SCD SCD5 SCIN SCRIB SCT SCTR SDC1 SDC2 SDC4 SDS SEC13 SEC61A1 SEC61A2 SEC61B SEC61G SEC62 SELE SELENOI SELP SERPINB5 SFN SFTPA1 SGK1 SGK2 SGK3 SHC1 SHC2 SHC3 SHC4 SHMT1 SHMT2 SIAH1 SIN3A SIRT1 SKP2 SLC11A1 SLC12A2 SLC17A6 SLC17A7 SLC18A1 SLC18A2 SLC18A3 SLC1A2 SLC25A31 SLC25A5 SLC25A6 SLC27A2 SLC27A5 SLC2A4 SLC32A1 SLC38A1 SLC38A2 SLC38A3 SLC45A3 SLC4A2 SLC9A1 SLC9A3 SMAD1 SMAD2 SMAD7 SMC1B SMURF1 SMURF2 SND1 SNRNP40 SNRPB SNRPD1 SNRPD2 SNRPD3 SNRPF SNRPG SNU13 SNW1 SOCS1 SOCS2 SOCS3 SOCS4 SOCS5 SOCS7 SOD2 SORBS1 SOS2 SP1 SP100 SPAM1 SPDYA SPDYC SPHK1 SPHK2 SPI1 SPN SPP1 SPRY2 SPTLC3 SREBF1 SRF SRM SST SSTR2 ST3GAL1 ST3GAL2 ST6GAL1 ST6GAL2 ST8SIA1 STAG1 STAG2 STAM STAM2 STAT2 STAT4 STAT5A STAT6 STK3 STK36 STMN1 STT3A STT3B STUB1 STX1A SUCLG2 SULT2A1 SYK SYNJ2 SYVN1 TAB1 TAB3 TACR1 TACR2 TARS1 TARS2 TARS3 TBK1 TBPL1 TBPL2 TBXA2R TCF7 TCF7L1 TCF7L2 TEAD2 TEAD3 TEAD4 TEC TFRC TGFA THBS1 THBS2 THBS3 THBS4 TIAM1 TICAM1 TICAM2 TIRAP TJP1 TK1 TKFC TKT TKTL1 TKTL2 TLN1 TLN2 TLR1 TLR2 TLR3 TLR5 TLR6 TLR7 TLR9 TMPRSS2 TNF TNFAIP3 TNFRSF10A TNFRSF10C TNFRSF10D TNFRSF14 TNFRSF17 TNFRSF1B TNFSF10 TNFSF13 TNFSF13B TNFSF14 TNN TNR TOP3A TOP3B TP73 TPH1 TPH2 TPM4 TPR TRADD TRAF1 TRAF2 TRAF3 TRAF4 TRAF5 TRAF6 TRIM25 TRPC1 TRPV6 TSLP TST TTK TUBA1B TUBA1C TUBA3C TUBA3D TUBA3E TUBA4A TUBAL3 TUBB TUBB2A TUBB4B TUBB6 TUBB8 U2AF1 UAP1 UAP1L1 UBA52 UBA7 UBE2D1 UBE2D2 UBE2D3 UBE2D4 UBE2E1 UBE2E2 UBE2E3 UBE2G1 UBE2G2 UBE2J1 UBE2J2 UBE2L3 UBE2L6 UBE2R2 UBE4B UCK1 UCK2 UCKL1 UCP1 UFD1 UGDH UGP2 UGT1A10 UGT1A3 UGT1A4 UGT1A5 UGT1A6 UGT1A7 UGT1A8 UGT1A9 UGT2A1 UGT2A2 UGT2A3 UGT2B10 UGT2B11 UGT2B15 UGT2B17 UGT2B28 UGT2B4 UGT2B7 ULK1 ULK2 ULK3 UPP1 UPP2 UQCR10 UQCR11 UQCRC1 UQCRFS1 UQCRH USP7 UXS1 VAC14 VAMP2 VARS1 VARS2 VASP VAV1 VAV2 VAV3 VCAM1 VDAC1 VDAC2 VDAC3 VEGFA VEGFB VEGFC VEGFD VTN WARS1 WARS2 WASF1 WASF2 WASF3 WASL WNT11 WNT16 WNT2 WNT2B WNT3A WNT5B WNT6 WNT7B WNT8A WNT8B WNT9A WNT9B WTIP WWC1 WWP1 XBP1 XCL1 XCL2 XCR1 XPO1 XYLT1 XYLT2 YAP1 YES1 YWHAB YWHAE YWHAG YWHAH YWHAQ YWHAZ ZBTB17 ZFYVE16 ZFYVE9
